Gene lists read by software from the paper's tables and supplementary files (Rummagene). Names were converted to human gene symbols, whatever the organism studied; row order is not kept.

Genes (435): ABCF2 ABI2 ACACA ACACB ACADM ACAP2 ACBD6 ACE ACER3 ADGB ADPGK AFG1L AHCTF1 AIDA AKAP1 AKT2 AMZ2 ANAPC11 AP1AR AP1B1 AP2B1 AP2M1 AP3B1 AP3D1 APH1B ARIH2 ARMC9 ASB5 ASXL2 ATAD2 ATAD5 ATG9A ATOX1 ATP9B ATXN10 ATXN2 AUTS2 AZIN2 BAG6 BAZ2B BBS2 BOLL BRAF BRD1 BRD4 BRD7 BRD8 BSCL2 BTRC CAPG CARM1 CBY2 CCNI CCNY CDC42BPB CDK16 CDK19 CDV3 CDYL CECR2 CENPK CEP20 CEP57 CEP63 CEP78 CEP95 CHD1 CHD5 CHD7 CHUK CIB1 CLIP1 CLMN CLPB COA8 COG3 COG7 COMP COP1 COPA COPG2 COQ3 CPEB1 CPEB2 CPEB3 CPEB4 CPXM2 CRIP1 CRIP2 CSDE1 CSN2 CSN3 CSPP1 CUL2 CUL3 CUX1 DCAF1 DCAF5 DDB1 DDX42 DEAF1 DENND2B DESI1 DGKH DHX35 DIP2C DNAJC19 DNAL1 DOCK3 DPM1 DUS2 EDF1 EEF1D EEF1G EFR3A EHBP1 EIF3F ELF2 ELL2 ELOB ENAH ENOX1 ERC2 ERI3 ERO1B EXOC7 EYA2 EZH2 FBXL2 FBXW2 FCHO2 FKBP8 FMN2 FNDC8 FOXM1 FUBP1 FYTTD1 GANC GDPD1 GFOD2 GKAP1 GMCL1 GPAT3 GPHN GPX4 GRINA GSG1 GSTM3 GTF2I HDAC2 HERC3 HEY2 HGS HK1 HMGXB3 HNRNPM HOOK1 HOOK3 HPS5 HPSE2 HSPB9 ICA1L IDE IFT25 IFT88 IHO1 IKZF3 IPO11 IPO4 ITCH KCTD9 KDM2A KDM4C KDM5A KDM5B KIF17 KIF1B KIF5B KLHL3 KMT2E KNL1 LCMT1 LCORL LDHC LEF1 LEMD1 LETM2 LIN52 LIN9 LMBR1 LMBRD1 LMO7 LMTK2 LPIN1 LRBA LRRC1 LTN1 LUC7L MARK3 MAST2 MASTL MED1 MEF2A MEMO1 MEX3D MIB2 MICU1 MICU2 MIPEP MKLN1 MLH3 MLLT10 MROH7 MSRB3 MT-CO1 MYEF2 MYO9A NASP NBR1 NCBP3 NCOR1 NEK1 NF1 NFS1 NLRC3 NOX4 NPHP1 NPRL3 NRDC NRG4 NSUN4 NSUN6 NUBPL NUCB1 NUCKS1 NUDT21 NUP98 OAZ3 ODAD4 OPLAH OSBP2 OSCP1 OXR1 PACRG PAN3 PARN PARP8 PCCA PCGF5 PCGF6 PDE4A PDS5B PDZD9 PGAP2 PGK2 PHC2 PHF14 PHF7 PHF8 PHKG2 PIAS1 PIGU PIM1 PNPT1 POGZ PPIG PPM1B PPM1D PPM1E PPP1R12A PPP1R13B PPP4R1 PPT1 PRDM2 PRDM4 PRDM5 PRG4 PRM3 PRR30 PSD3 PSIP1 PSMF1 PSPC1 PTBP3 PTK2 PUM2 RAB28 RAB6A RAN RBL1 RBM27 RBM6 RBMS3 RCC1 REEP2 REEP6 RERE RFX1 RGS22 RHEB RIMS2 RIOK1 RMND1 RNASEL RNF11 RNF14 RNF25 RNF38 RNF4 RNF44 ROCK1 RPAP2 SACM1L SAE1 SCFD1 SCMH1 SCML2 SCP2 SENP2 SETD2 SETX SGO2 SGSM2 SIK3 SIL1 SIN3A SKAP2 SKP1 SLBP SLC30A9 SLTM SMARCB1 SMG6 SND1 SNTB2 SNTG1 SNX27 SNX6 SPAG1 SPAG9 SPAST SPC24 SPECC1 SPEM2 SPICE1 SPSB3 SRP72 SRPRB SSNA1 STAT4 STK33 STK39 STMN1 STRN3 STX17 STYX SUMO1 SUPT16H SUPT20H SUZ12 SWT1 SYCP2 SYNRG TAF4 TAOK1 TASOR TASP1 TBR1 TCP11 TDRD9 TEKT2 TES TESK2 TEX2 TFDP1 TFDP2 THADA THOC1 TIA1 TKTL1 TLK1 TOP2B TPPP2 TRIT1 TSKS TSSK2 TSSK3 TSSK6 TTBK2 TTC7A TTC7B TTLL3 TULP4 UACA UBAP2 UBE2K UBL4B UBN2 UBR4 UBR5 UBXN6 UBXN7 UCHL3 UIMC1 ULK2 ULK4 UTP18 UTP6 UXS1 VASH2 VIPAS39 VPS41 VRK1 VRK3 VWA8 WDFY2 WDR1 WDR19 WDR20 WDR3 WDR37 WDR7 WDR88 WDTC1 WNK1 WNT3 WWP2 XPO4 XRN1 ZBBX ZFP91 ZGPAT ZMIZ2 ZNRF4 ZPBP
Column: Table_8.xlsx-Sheet1-Protein_symbol
Caption: mouse, pig, and other animal species with moderate to high RNA abundance (Supplementary File **S8**)  List of proteins identified by de novo analysis, with the species in which they were detected and transcript abundance. De novo analysis of the unmapped reads resulted in 1,060 proteins which passed the quality control filters. For each protein, we include the cognate species, the predicted RNA mean abundance in the 10 samples (in FPKM), the Standard Deviation (SD) of their RNA abundance and the gene ID symbol retrieved from Uniprot (https://www.uniprot.org/). FPKM: Fragments per Kilobase per Million mapped reads  Click here for additional data file

Genes (754): ABCF2 ABHD16B ABI2 ACACA ACACB ACADM ACAP2 ACBD6 ACE ACER3 ACSBG2 ADAMTS6 ADGB ADPGK AFG1L AFG2A AGBL3 AGBL4 AGBL5 AGPAT2 AHCTF1 AIDA AK7 AKAP1 AKT2 AMDHD1 AMZ2 ANAPC11 ANGPT1 ANKRD13B ANKRD28 ANKRD35 ANKRD42 AP1AR AP2B1 AP2M1 AP3B1 AP3D1 APH1B ARFGAP3 ARHGAP19 ARHGAP21 ARHGEF10 ARID1B ARID4A ARID4B ARIH1 ARIH2 ARMC9 ASB5 ASRGL1 ASXL2 ATAD2 ATAD2B ATAD5 ATG9A ATL3 ATOX1 ATP11B ATP2A2 ATP2C1 ATP8A2 ATP8B3 ATP9B ATXN10 ATXN2 AUTS2 AXDND1 AZIN2 BAG6 BAIAP2 BAZ2B BBS2 BICDL1 BLOC1S1 BOLL BORCS5 BRAF BRD1 BRD4 BRD7 BRD8 BTRC CAMTA1 CAPG CARHSP1 CARM1 CBY2 CCDC150 CCDC171 CCDC196 CCDC33 CCDC73 CCHCR1 CCNI CCNY CCNYL1 CCT3 CDC14A CDC42BPB CDK16 CDK19 CDK5RAP1 CDKAL1 CDV3 CDYL CECR2 CENPK CEP112 CEP20 CEP350 CEP57 CEP63 CEP78 CEP95 CERT1 CFAP70 CFAP91 CHCHD5 CHD1 CHD5 CHD7 CHUK CIB1 CIBAR1 CLEC16A CLIP1 CLMN CLPB COA8 COG3 COG7 COL24A1 COL25A1 COMMD1 COMP COP1 COPA COPG2 COPS2 COPS3 COQ3 CPA5 CPEB1 CPEB2 CPEB3 CPEB4 CPXM2 CRAT CRIP1 CRIP2 CRISP2 CSDE1 CSNK1D CSNK1G2 CSNK1G3 CSPP1 CTDSP2 CTNNA3 CUL2 CUL3 CUX1 CYB5R1 CYRIB CYTH3 DCAF1 DCAF5 DDB1 DDX39B DDX42 DEAF1 DENND1A DENND1B DENND2B DENND6A DESI1 DGCR2 DGKH DHX35 DIAPH3 DIP2C DIS3L2 DNAH10 DNAH8 DNAJB6 DNAJB8 DNAJC19 DNAJC5B DNAL1 DNM3 DOCK3 DPM1 DPY19L2 DUS2 DUSP15 DUSP18 DYRK1B EDF1 EEF1D EEF1G EFR3A EFTUD2 EHBP1 EIF2AK1 EIF3F EIF4ENIF1 EIF4G1 EIF4H ELF2 ELL2 ELOB EML5 ENAH ENO1 ENOX1 ENTPD5 ERC1 ERC2 ERI3 ERLIN1 ERO1B EXOC7 EYA2 EZH2 FAM114A1 FAM177A1 FAM193A FAM240B FBXL2 FBXL20 FBXW2 FCHO2 FDFT1 FIP1L1 FKBP8 FMN2 FNDC8 FOXM1 FUBP1 FUNDC2 FYTTD1 GANC GAPDHS GDAP1L1 GDPD1 GFOD2 GIGYF2 GK5 GKAP1 GLT1D1 GLUL GMCL1 GMPS GOLGA4 GPALPP1 GPAT3 GPATCH2 GPATCH8 GPHN GPR107 GPR161 GPX4 GRAMD1C GRINA GRIPAP1 GSG1 GSTM3 GTF2F2 GTF2I GTPBP2 HDAC11 HDAC2 HDLBP HECTD4 HERC3 HERPUD1 HGS HIBADH HK1 HMGXB3 HNRNPLL HNRNPM HOOK1 HOOK3 HPS5 HPSE2 HSF2BP HSPB9 HTR4 IARS1 ICA1L IDE IFT25 IFT88 IHO1 IKZF3 IPO11 IPO4 ISG20L2 ITCH KCTD9 KDM2A KDM4C KDM5A KDM5B KHDRBS1 KHDRBS3 KIAA0232 KIAA0930 KIAA1328 KIF17 KIF1B KIF21B KIF5B KLHDC3 KLHL10 KLHL3 KLHL32 KMT2E KNL1 KPNA4 KREMEN1 LARP1B LCMT1 LCORL LDHC LEF1 LEMD1 LETM2 LIN52 LIN9 LIPE LMBR1 LMBRD1 LMO7 LMTK2 LPIN1 LRBA LRRC1 LRRC51 LRRC8B LTN1 LUC7L LUC7L2 LYPLA1 MACROD1 MACROH2A1 MALRD1 MAP1LC3A MAP2K5 MAP3K2 MAP3K3 MAP4K3 MARCHF6 MARK3 MAST2 MASTL MBOAT2 MED1 MED13L MEF2A MEMO1 MEX3D MIB2 MICU1 MICU2 MIPEP MIPOL1 MKLN1 MLH3 MLLT10 MROH2B MROH7 MRPL1 MRPL22 MRPS27 MRPS5 MRPS9 MSRB3 MT-CO1 MT-CYB MTHFSD MYBL1 MYCBP2 MYEF2 MYO9A NASP NBR1 NCBP3 NCKAP1 NCKAP1L NCOR1 NDUFV2 NEK1 NEURL1 NF1 NFS1 NLRC3 NOX4 NPEPPS NPHP1 NPRL3 NRDC NRG4 NSMAF NSUN4 NSUN6 NUBPL NUCB1 NUCKS1 NUDT15 NUDT21 NUP153 NUP188 NUP210L NUP98 OAZ3 ODAD4 ODF2 OPLAH OSBP2 OSBPL1A OSBPL8 OSBPL9 OSCP1 OSGIN1 OXR1 PACRG PAN3 PAPOLA PARN PARP8 PCCA PCED1A PCGF5 PCGF6 PDE10A PDE4A PDLIM7 PDS5B PDZD9 PGAP2 PGK2 PHC2 PHF14 PHF21A PHF7 PHF8 PHKB PHKG2 PIAS1 PICALM PIGU PIM1 PITPNB PITPNM1 PIWIL2 PKD2L2 PLAGL2 PMPCA PNPT1 POGZ POLB POLN PPA2 PPFIBP1 PPIG PPM1B PPM1D PPM1E PPP1R12A PPP1R13B PPP1R16A PPP2R5C PPP4R1 PPT1 PRDM10 PRDM2 PRDM4 PRDM5 PRKAR1A PRKAR2A PRKCD PRKCQ PRM3 PROCA1 PRPF40A PRPSAP2 PRR30 PSD3 PSIP1 PSMC6 PSMF1 PSPC1 PTBP3 PTGES3 PTK2 PUM2 RAB28 RAB6A RABAC1 RABGAP1 RAD21L1 RAN RANBP17 RANBP9 RANGAP1 RAPGEF1 RAPGEF6 RBL1 RBM27 RBM6 RBMS3 RCC1 REEP2 REEP6 RERE RFX1 RGS22 RHEB RICTOR RIMS2 RIOK1 RMND1 RNASE6 RNF11 RNF121 RNF138 RNF14 RNF169 RNF19B RNF216 RNF25 RNF38 RNF4 RNF44 ROCK1 RPAP2 RPL6 RPS10 RPS6KA5 RPS6KA6 RPS6KC1 RUNDC3A SACK1F SACM1L SAE1 SCAF11 SCCPDH SCFD1 SCMH1 SCML2 SCP2 SDCCAG8 SEC23IP SENP2 SETD2 SETX SFMBT1 SGO2 SGSM2 SIK3 SIL1 SIN3A SKAP2 SKP1 SLBP SLC10A6 SLC17A8 SLC25A39 SLC30A9 SLC38A9 SLC41A2 SLC4A10 SLC4A8 SLTM SLX4IP SMARCB1 SMARCC1 SMARCD3 SMCHD1 SMG6 SMPD2 SMURF2 SNAP23 SND1 SNRNP40 SNTB2 SNTG1 SNX27 SNX6 SORT1 SPAG1 SPAG16 SPAG17 SPAG9 SPAST SPATA16 SPATA18 SPATA20 SPATA6 SPATC1 SPC24 SPECC1 SPEM2 SPICE1 SPSB3 SPTBN2 SRFBP1 SRP72 SRPRB SRSF11 SSNA1 ST13 STARD10 STARD6 STAT4 STK17A STK33 STK39 STMN1 STRN3 STX17 STXBP4 STXBP5L STYX SUGCT SUMO1 SUPT20H SUZ12 SWT1 SYCP2 SYNRG TAF4 TANGO2 TAOK1 TASOR TASP1 TBC1D1 TBC1D12 TBC1D19 TBC1D22A TBC1D23 TBC1D5 TBR1 TCP11 TDRD9 TEKT2 TES TESK2 TEX2 TFDP1 TFDP2 THADA THOC1 TIA1 TKTL1 TLK1 TMEFF1 TMEM237 TMEM239 TMEM256 TOP2B TOPAZ1 TPI1 TPPP2 TRAPPC10 TRAPPC8 TRIM37 TRIM66 TRIT1 TSC22D2 TSG101 TSKS TSPAN6 TSSK2 TSSK3 TSSK6 TTBK2 TTC7A TTC7B TTLL3 TUBGCP3 TULP4 UACA UBA52 UBAP2 UBE2D2 UBE2G2 UBE2K UBE2R2 UBL4B UBLCP1 UBN2 UBR4 UBR5 UBXN11 UBXN6 UBXN7 UCHL3 UIMC1 ULK2 ULK4 UNC13B USP25 USP28 USP30 USP32 USP40 UTP18 UTP6 UXS1 VASH2 VIPAS39 VPS41 VRK1 VRK3 VWA5B1 VWA8 WBP2NL WDFY2 WDR1 WDR19 WDR20 WDR3 WDR37 WDR7 WDR88 WDTC1 WNK1 WNT3 WWP2 XPO4 XRN1 YME1L1 YTHDC1 YY1 ZBBX ZC3H14 ZC3H18 ZCCHC17 ZFP91 ZGPAT ZMIZ2 ZMYND10 ZNF177 ZNF37A ZNF410 ZNF568 ZNF649 ZNF775 ZNRF4 ZPBP ZSWIM6
Column: Table_8.xlsx-Sheet1-Gene_ID; Table_9.xlsx-Sheet1-Gene_ID

Genes (34): ANKRD6 AOAH ASCC1 ATG16L1 CENPC CNOT3 CPEB3 CUL2 EHBP1 ERBIN FBXO38 FUT8 KIF18A MCM8 MCPH1 MED13L MTPAP NMNAT1 NSUN6 NUP58 OSGIN1 PDE3B PSMD13 RUNDC3B SMARCA2 STARD9 TMEM230 TRUB1 WDR70 ZMYND10 ZNF24 ZNF280D ZNF583 ZNF629
Column: fgene-10-00299.nxml--Gene_ID
Caption: a different gene, 14 were up-regulated and 20 were down-regulated in the summer group (**Table 3**)  Messenger RNA transcripts showing differential abundances in the summer versus the winter ejaculatesNSUN6ATG16L1EHBP1CENPCMTPAPSMARCA2CNOT3KIF18AZNF24AOAHPSMD13STARD9CPEB3MED13LOSGIN1CUL2ZMYND10TRUB1NUP58MCM8ERBINANKRD6MCPH1WDR70ASCC1FUT8TMEM230PDE3BFBXO38ZNF280DZNF629ZNF583NMNAT1RUNDC3B

Genes (45): ABCA3 ADAM32 ADARB2 ANHX ANKRD26 ANXA3 BOLL CATSPERE CCDC3 CCDC7 CDRT4 CDYL CLIP4 CYB5R4 DENND2B DNAI1 DNHD1 EDA EEA1 EFCAB6 FHIT FMR1NB KCNB2 LELP1 MS4A13 PEBP4 PPP1R12A PPP1R14D RAB3GAP1 RIMS2 RORA SMIM23 SRGAP3 TACC3 TSG101 TTC28 TTN UBE2N UBL7 UNC79 WDPCP XRN1 ZEB1 ZNF300 ZNF385B
Column: Table_3.xlsx-Sheet1-Gene_symbol
Caption: genes annotated within these regions were detected in both human and cattle (Supplementary File **S3**)  List of human and bovine genes identified by syntenic alignment of the orphan SREs. Orphan SRE genome coordinates were liftover to human and bovine coordinates, and the genes mapped in these regions were extracted. A total of 45 genes shared in both species were found. From these genes, 44 were already annotated in the Sscrofa Ensembl v.91 annotation. 17 of these genes were also detected by exonic, intronic and/or upstream/downstream 10 kb SREs. This suggests that orphan SREs could correspond to unannotated isoforms or to paralogous genes  Click here for additional data file

Paper: PMC6476908
